Gene lists read by software from the paper's tables and supplementary files (Rummagene). Names were converted to human gene symbols, whatever the organism studied; row order is not kept.

Genes (2492): IDH3B, NAP1L4, NANS, TPM3, RAB11FIP5, NDUFB8, CTSB, SRP68, SIRT5, CORO1C, LETM1, HSD17B10, TMX3, DLD, QPRT, ADSL, KRT5, BCAS1, COX7A2L, CACNB4, NDUFC2, ATAD1, TMEM33, RPL12, STX8, KRT16, SNRPD3, PNPO, CLTA, HAGH, SOD3, YWHAG, VAPB, BSN, CRYM, COMMD2, DCLK2, VARS1, MAPK10, DIRAS2, PFDN6, MAP1S, RPS3, ERLIN2, PTPRN2, CAMK1, DHX9, NSF, GABBR2, NFASC, CBR4, TUFM, GFM1, IDS, ITCH, FBL, NSFL1C, IGSF1, PTK2B, RPS13, ME3, GATD1, PRDX4, RPE, SYP, ADAP1, SYT1, DPP10, FIG4, FABP3, APOE, UBE2V1, FYN, PRDX3, HACE1, ABAT, ABLIM1, FDXR, SRSF3, NUDT14, MDH1, PRPS1, HSPE1, LAP3, OXR1, PRKAA2, RPS17, HSD17B8, EIF3L, GLUL, TRAPPC9, NDUFV3, TLN2, HSPA2, GSTP1, STK39, YWHAZ, NCEH1, GPD1, RAB7A, PHYHIP, ATP13A1, EHD3, RANBP6, ACO2, BABAM1, RAB35, CNNM2, OCIAD2, CAST, MAPRE3, EXOC4, TPT1, ATP6V1A, PAM16, ACYP2, NDUFA9, CKB, QDPR, CUTA, ARF4, MYH10, HINT2, MPST, NQO2, SCG3, ITPA, NRXN1, BAG5, GPC1, HIBCH, IDH1, COL4A2, SCP2, PPFIA2, RPL14, UPF1, NECTIN1, AKR1A1, RPL7, EPB41L1, TSPAN7, ACP1, ACTN1, CHMP6, VCL, VDAC1, PPP1CC, XPNPEP1, ACADVL, STS, CFL1, ASAH1, MFN2, AP3B2, RPL9, GNAI3, SLC9A1, RAB6A, MARCHF5, CALR, ITGAX, CPQ, RPS2, PPIL3, NDUFS8, NADK2, PSMD7, COX5A, OCIAD1, PITRM1, ERC1, STXBP6, GDA, MRPL2, MATR3, TOLLIP, STXBP1, NAPB, CSE1L, RAB2A, LRPPRC, FTH1, STAMBP, DNA2, GNPDA1, MAPK3, RANBP1, LLGL1, CAMKK2, ARPC1B, TTC1, NDUFB6, PAFAH1B2, CDV3, PTPN23, AP3M2, TIMM10, CYRIA, PABPC1, KRT10, RPS14, CA2, IMMT, DDX1, BAIAP2, RUSF1, CD81, AHCYL2, CLSTN1, TMEM263, UBE2D3, CCDC93, ASMTL, APOD, FTL, PDE1A, PLS3, DDX6, HP1BP3, ADAM10, RAB12, ATG3, ATP6AP1, TXN, HLA-A, PPT1, SERINC1, NUDT16, NDUFS4, PTPN11, DYNLRB1, RPL3, EIPR1, PDCD10, AK1, PDYN, UQCRC2, NCKAP1, TMED9, EIF4G1, SEC14L2, TXNDC17, RAC3, HINT3, PSMB3, BASP1, PGM1, RALA, CHMP5, SIAE, IGSF21, DSTN, TMEM35A, ADGRL1, ACAD8, COPS7A, ABL2, LARS1, NCS1, VPS26B, NUMBL, SH3GL3, NCAM1, BRK1, ETFA, RPS23, SORT1, GSN, CALU, BCAM, KRT6A, PCYOX1L, THNSL1, NPM1, LY6H, LMNB2, DDC, ADD1, LZTS1, RPLP2, PGAM5, TNS3, RPL4, DYNC1I2, PCMT1, HADHB, SLC25A46, NDUFA10, GSK3B, SLC2A13, PRPH, DLAT, VAMP1, COPS5, AGFG1, VGF, CCT8, SYNE3, ATP5PB, ACAD9, HSPH1, TENM4, CSNK2B, PLSCR3, PCBP2, GNPDA2, APMAP, DNAJC6, SHPK, TXNDC12, NCOA7, PMP2, HNRNPDL, COX7C, COX5B, BDH2, ACTR2, ATP5MK, OXSR1, CERS1, LDHA, RAB5B, ACADSB, ATP1A2, PKM, RPL24, PSMD11, GPD2, SLC16A1, SRP14, PPP2R5D, CDC42BPB, VMA21, NRBP1, ASS1, DYNLL2, SLC25A23, DLG1, CLYBL, DECR1, HADHA, BCKDK, HPCAL4, KIF5C, RPL6, FAAH, CLTC, SLC6A17, PC, CD9, MTCH2, GNG7, AK2, BPGM, MACROD1, TUBB4A, DNAJA1, ASPNAT, DNAJA4, NAMPT, TPPP3, MAP2K1, SLC6A9, MAP6D1, BDH1, TMEM256, FLNC, GNG12, DARS1, RAB18, CDK14, RAP1B, DTNA, DLG2, SCCPDH, ACBD7, CANX, RAB31, CYC1, CMAS, MCAM, PPAT, CDS2, PRMT5, PRXL2B, NENF, PPP3CB, PCDH10, GFUS, GLRX, NRAS, SLC25A10, PGAM1, ITGA6, SLC25A5, AGPAT1, OGDH, CACNA2D2, GPRC5B, RALB, GGT7, DIP2B, NDUFB1, CPNE6, MTFR1L, CIAO2B, CS, ATP8A1, GNA11, PFDN5, TRIM3, GDAP1L1, VAC14, DUSP3, GAD1, KIF2C, UBE2V2, PRKAR2A, BKGD, HAPLN2, CA4, NDUFA2, HDGFL3, DYSF, THOP1, VCAN, COPA, MAP2K4, UBXN6, AGL, YES1, ACTR1A, PRDX6, PSMB1, USP24, DBI, DDX5, SYNGR1, CNTN1, UQCC2, BSG, ATP2B4, QKI, PACSIN2, EIF3A, MOBP, SLC44A1, ARPC4, SLC6A11, NDRG2, LRRC57, ATP6AP2, GMFB, ENPP6, NDUFB10, TRAPPC1, TIMM9, FGA, PRODH, SLC4A1, SDR39U1, NDUFB2, SND1, PPFIA1, RPN2, MAPRE2, RAC1, RTN4IP1, PDIA6, GNAI2, PHB1, RAB4A, WNK1, TBCD, PSMA6, HDHD2, RARS1, RPL10, CAPS, CTSZ, ANXA1, IBA57, NPC2, KLC2, CKAP4, SLC17A7, PRKAR1A, DNAJC11, PSMD13, STK24, EEF2, ACSF3, LAMC1, ACBD3, CLTB, SLC25A27, CAPZA2, MOB2, CACNA1E, ISLR2, MBP, INPP5A, GPM6A, EIF4H, SNCG, CLVS2, HSP90AA1, TPD52L2, SLC25A11, TMEM160, KIAA0513, B2M, COL1A2, AK3, BCS1L, PTGES2, ACHE, AP3D1, CHGB, ARMCX3, KIAA1217, ABI1, SLC14A1, CADPS, SNX6, METAP2, UQCR10, KPRP, FLNB, PPP5C, IPO9, CRK, RAB11A, PLEKHA6, CAMK1D, SAMM50, IST1, ACOT9, DUT, DNM3, TMED4, HSPA5, GABARAPL2, SORD, MYO5A, PRKDC, TUBB3, PLCD1, ALAD, CPNE5, DPP6, SCN2B, DCC, ATP5MG, RPS6, ASPSCR1, CKAP5, ENSA, CAPZA1, MACROH2A1, TMC6, PDE2A, CYB5R2, PIP4K2A, DCTN2, PDIA3, LAMP2, GNAZ, PTPRZ1, FKBP8, BNIP1, C1QTNF4, TBC1D9B, ATP5PD, S100B, PCP4, HOOK3, FXYD6, ASPA, NCKIPSD, EEF1B2, ENOPH1, SORBS1, GNAI1, DCXR, RMDN3, PITHD1, TUBA4A, MRPS30, MICOS13, EIF3F, RPL22, DPP7, MAT2B, FXR1, SCN2A, HSPA4, H2AC21, KHSRP, COPS2, TFG, FGF2, USP5, OSTF1, ITFG1, RPS25, NEGR1, CAMK4, MAPRE1, ACAA2, ATP6V1E1, CLPTM1, NUDCD3, PGAP1, BTF3, SCARB2, STX12, COLGALT1, MMUT, VPS35, EPDR1, UBE2L3, GLUD1, GNG2, ARL8B, MAP7D1, LMNB1, SCO1, NT5DC3, SUGT1, TTC9, SEL1L, WASF2, APP, NID1, AP2B1, LY75, PDHB, DPYSL3, SLK, SLC7A8, GALNT2, CISD1, DCPH1, RDH11, C8orf82, SACS, SRSF7, STX4, ILF2, BGN, PRKAR1B, EPHA4, SLC25A13, SFXN1, TWF2, UBL4A, PHKG1, SNRPD1, ACACA, SPTBN1, PCBD2, TWF1, PHLDB1, SLC25A22, LHPP, CNPY2, DPP3, FCSK, PYGB, THY1, CLIP2, DMWD, HBB, OGA, RAB1A, STIM1, SNX3, KIF1A, MECR, ZBTB1, H2AJ, SV2A, RPL5, AIMP2, MSN, IMPA1, YWHAE, ABR, ATP6V1F, CDC42, RPL8, CP, ALDH3A2, FKBP1A, SYN1, CSRP1, PPP1R3F, PRPF8, LYSMD2, CHMP3, CSNK1D, GUCY1B1, CARHSP1, GCLM, RPS27A, SLC12A9, ACTR3, DIABLO, CHCHD6, GMDS, BPNT1, ZDHHC20, TCP1, PPP2R2D, KRT6B, LRP1, EMD, MYDGF, CNP, PTGDS, EHD1, CTNND1, FMN2, CAVIN2, HNRNPL, NDUFS7, ECHDC1, ZC2HC1A, PSMC5, OPALIN, CALB2, LMAN2, FAM177A1, COPB1, S100A10, RTN1, CAP2, MRPL13, REEP5, RAP1A, ATP5PO, RPS27L, PGLS, ARSB, SETD7, DMXL2, UQCRC1, NDUFA11, SEC61B, ARPC3, GRIA2, GPR158, CRELD1, DGLUCY, UBE4A, ACAT1, CYB5R3, TBCC, EIF3B, NOVA1, CUL3, PTGR1, RPLP0, FUCA1, PICALM, RPL28, NLGN2, ANKRD63, ANK2, CUL1, SGTA, TMEM177, KLC1, TPI1, RPL7A, PANK4, EPHX1, RPL32, ANK1, FXN, TXNRD1, GPX4, CNTN2, ATG9A, LAMP5, YWHAQ, NUTF2, SLC7A5, CAT, SYT6, MYLK, TRIO, SH3GL1, SLC27A4, CCT2, CAVIN1, FN3KRP, EDF1, SLC6A1, NEFH, TXNDC5, AP1G1, HACL2, CD44, NDUFS1, SYT7, XPOT, AP1B1, EGFR, RPL10A, SOD2, NUDT3, FAHD2A, RHOB, FSCN1, VAT1L, C2CD2L, GET3, EIF2S1, SCGB1D1, PRDX1, XRCC5, OMG, CA14, OTUB1, PREB, ATP5PF, AGT, ALDOC, CARNS1, CYP2S1, TF, PIGK, SUCLA2, EEF1D, FDPS, PSMA5, M6PR, FN3K, ATAT1, RAB5C, NDUFS2, SPAG9, NECAP1, ATP5F1D, GNA12, GRB2, LYRM4, AUH, YWHAB, UBE2K, RPS26, HBD, PLXNA1, PDCD6IP, ABHD12, GNB5, PCDH1, GCN1, RABEP1, NUCKS1, ISOC2, PAFAH1B1, MARK3, ARHGEF11, MTM1, ESYT2, PCSK1N, TRA2B, EEF1G, RPL30, OSBPL8, PDK3, FAH, TUBB4B, PIGT, PSAP, FXYD7, ANXA11, GABRG2, LRRC40, NDUFA3, PLBD2, GAN, PSMC4, HNRNPH1, HYCC2, HECTD4, YWHAH, CSTB, CLPB, PLCG1, ATP9A, PPP1R1B, FKBP4, KARS1, GMPPB, GLOD4, PDXK, GNL1, CZIB, PPP2R5E, PCBP1, ERI3, HBA1, FUBP1, ANXA4, KCNA1, ADD3, VPS29, ATP2A2, ACSS3, HNRNPU, KRT17, BAG6, ACTN4, TIAL1, FH, CACYBP, RPS3A, SET, BORCS7, FUS, PLPBP, PGK1, TMED7, RIDA, PIR, GNAS, TTC7B, PPP1R7, HSP90B1, RPS28, PMVK, UCHL5, LCMT1, FERMT2, GPNMB, EPN1, MPP1, DPYSL4, UQCRQ, PGM3, SYT11, SH3GLB2, RAP2A, ELMO2, THEM6, DGKQ, PPIF, CYFIP2, CALD1, PLCL1, ME2, PITPNA, PADI2, MVP, SLC25A12, SLC6A3, RPS5, NQO1, STXBP3, CD59, MYL6, SUCLG1, GSTK1, MTCH1, NCDN, CRKL, TMEM205, AIMP1, ADISSP, C1QC, ETF1, COX6B1, MYCBP2, SCYL1, NDUFAF3, GOT1, GLB1, CD99L2, PIK3R1, DLST, CAP1, CAPN2, SLC1A4, NDUFB11, SCAMP1, SRPK2, UBE3A, ATP6V1D, GLS, PPP2CA, GNA13, RO60, PAXX, NUCLEOLIN, TMED10, FNTA, LANCL1, ABHD16A, PPM1F, SHTN1, ATP5F1A, CC2D1A, NDUFV1, GPR37L1, CFL2, GCLC, ARL2, SPCS2, MYADM, CCT7, NRBP2, CRYAB, SLC24A2, TXNL1, MINK1, VPS36, SCAI, CORO2B, BMERB1, PPP1R12A, ATP6V0D1, COPG1, MAP4, FCER1G, PLP1, SLC7A10, NF1, STUB1, SGIP1, SNX5, LYZ, LDHB, SGSH, PRKCSH, OPA1, ANXA7, SEC22B, GABBR1, KRT1, PA2G4, IRGQ, COL6A3, HK1, RABGGTA, RGS6, SACM1L, RPL23A, SNAP25, CCDC6, NUP93, MAP2, JAM2, ARHGEF2, ETFDH, GAP43, PCLO, BCAP31, MGST1, ERLEC1, SNAP29, GJA1, MT-CYB, SERPINH1, ALDH4A1, TNPO1, CAPN1, LGALS1, GPI, AIP, PRKCD, RPL36, CAPZB, FXR2, RPS15A, PAK3, ALDH5A1, S100A8, GSK3A, MTCL3, BAG3, INF2, CIAPIN1, RPL19, FAHD1, MTARC2, CTNNA2, ETFB, AHCY, TOR1AIP2, AP1M1, WBP2, APEH, RCAN1, FAM241B, APRT, RAB6B, BBOX1, MYH14, GYS1, COPS8, SUB1, ADCY8, GRM3, CHMP4B, VSNL1, HTRA2, PSMA2, PLD3, TGM2, RPS7, MRAS, PSMD4, DNM2, MOG, PPP1CB, NTPCR, SYT2, C2orf69, SH3BGRL2, EEF1A2, INA, ECHS1, SLC8A1, AMDHD2, MARCKSL1, GET1, DNM1, NAGK, LAMB2, TBCB, SH3GL2, SLC25A20, ORMDL1, TRAP1, RDX, PSMD12, SCAMP5, NONO, GANAB, AP3S1, HNRNPA3, LINGO1, ARHGAP1, UCHL1, PIP4P1, AGPAT4, AQP1, DHRS7, PCBD1, ANLN, STMN1, SPTBN2, PLEC, TRMT112, DDX17, RPS9, WDR7, GLRX3, OSCP1, ACADS, RPL11, VBP1, FASN, IDH3A, ATP1A3, KTN1, SAR1B, ERGIC1, PREPL, CAMSAP3, TJP2, NME1, RPS21, DMTN, LMNA, SFPQ, SNX2, KATNB1, PPP3CA, NAP1L5, ESYT1, SH3BGRL, CDH13, EIF4G2, SLC25A6, SBDS, MAP1LC3A, CCT3, GMPR, TMEM126A, HAPLN4, MCCC2, NDUFA13, SCG2, EFHD2, FLAD1, SERPINB6, NDUFAF4, OPA3, SFXN3, TUBA8, PFDN4, PLCB3, EWSR1, HNRNPD, TPBG, OPCML, ATL2, PEA15, SUOX, NPTX1, HSPA9, GSR, SIRT2, ARFGAP1, MEAK7, GFPT1, NUP188, APLP1, AGAP2, S100A13, RAP2B, ARL8A, MACROD2, RAB3GAP2, PSMD6, AKAP12, PSMB6, ATP5IF1, TFAM, NOSTRIN, EIF4A1, MTARC1, PSMA7, PAICS, PPP2R1A, FARSB, TMOD2, PRCP, SLC35D3, STIP1, PDIA4, SYNPR, PRNP, RAB9A, NOL3, EIF3G, ADPRS, PAK2, RAB10, CRACDL, MAPK1, PRXL2A, TESC, CSNK2A1, POTEJ, ARPC1A, CKMT1A, RAN, AGK, ACTR10, PACSIN1, LYPLAL1, MARK2, CNRIP1, DMD, OPTN, HSPB6, WFS1, TUSC2, PPM1A, CACNA2D1, HPCA, CTNNA1, NT5DC1, CYRIB, CRYZ, CMBL, PDE1C, KBTBD11, CYCS, ATP1B2, GNG4, TOM1L2, CALB1, LGALS3BP, MAPK9, MX1, PPP2R2A, RTCB, RACK1, BRAF, UFC1, SYNM, TRAPPC3, SNRPD2, SRSF1, HIBADH, CADM3, KIFBP, VAT1, LGI1, LAMTOR2, PIP4K2B, DYNC1LI2, CASK, SPARC, ATP5F1B, PRKACB, RALGAPB, ENO1, AGPS, KIF3A, USP31, CARMIL2, UBA3, ATP2B1, DNAJB6, CNN3, TMCO1, LAMTOR1, RPL26, CSTA, RAB3A, SFXN4, TIMM44, TIMM22, PON2, CCT6A, NDUFA8, UROD, NIPSNAP1, UBAP2L, RAB21, SNX9, CISD2, GPX1, CLASP2, SLC4A10, AK4, RTN4, YARS1, PLLP, ABCA2, DCTN4, NMT1, EPHB6, VPS52, TIPRL, GPHN, RGS7, VWA5A, ARMC10, H1-4, KIF3B, SLC4A3, BOLA2, UBA1, DNAJB2, PPFIA3, RIN1, PRKCG, PLCB1, GSTO1, ALDH1L1, PSMG2, PIK3CB, WDFY3, USO1, MYO1D, HSD17B4, HSPG2, SYT5, MRPL12, ITGB1, VDAC3, NFS1, MAPK8IP3, MT-CO2, LMAN1, ARFGEF3, PRKAA1, POTEE, DDRGK1, CRIP2, PTGES3, PGRMC1, CHL1, PTPRN, PLIN3, ATP5F1E, LAMA5, AVL9, TST, SLC44A2, MIEN1, DCTN5, SLC25A18, STX1B, MIMS1, PFKM, SNTA1, AIDA, CNTNAP2, HVCN1, SERPINB1, CUL4B, CC2D1B, CYB5A, ST13, EFR3B, TMEM222, DDOST, DKK3, SVIP, PEBP1, MYO18A, GAPDH, IGSF8, PPA1, ANKMY2, TMEM65, LIN7C, NUDC, ACSL3, DCTN1, ETHE1, PGRMC2, PCSK1, GRPEL1, PSMB4, STXBP5, PMM1, COPS4, PCNA, LASP1, RIMOC1, VPS13C, MT-ATP8, CSDE1, NECAB2, CLDN11, EMC6, GGT5, RENBP, DIRAS1, LAMP1, CEND1, PRDX2, CCT4, SLC2A1, SCAMP3, ZYX, CASKIN1, VTA1, EPB41L3, PFDN2, EDNRB, PIGN, ARHGEF6, ABHD10, DST, ROGDI, CLU, RPL27, IDH2, RPS11, PI4K2A, HSPA12A, PBXIP1, PLEKHB1, TRIM2, ELAVL1, EPRS1, PSMD9, TSC22D4, ACSL6, BROX, MTHFD1, STOML2, G6PD, NPLOC4, MAG, UBXN1, SNCB, DNAJA2, PHKB, ERAP1, GFER, EIF5A, GGH, ESD, LEMD2, SLC18A2, TMEM70, RDH13, ILF3, HSPD1, SCD5, RPH3A, SYN3, ACTR3B, GHITM, SNPH, IQGAP1, ANO3, CMPK1, RUVBL1, RPL13A, PNPLA6, RPS8, PSMB5, PLP2, FGF12, ENTPD2, MLC1, FMNL2, ZNF444, GMPR2, RCAN2, DCTN3, CADM4, TUBB2A, DNAJB4, SLC12A5, OXCT1, TARS1, NDUFA12, RPS18, AP2A2, KCNA4, GAA, CTBP1, POR, RPS20, RPL17, MTOR, TBC1D17, SBF2, AARS1, HEPACAM, CHM, VPS16, VDAC2, CPLX1, DHX30, RPL35, PSMD8, DNAJC5, CBR1, ROBO1, SDHA, KIF2A, FABP5, CELSR2, CALM1, IGBP1, DNAJC12, EFEMP1, JAM3, SCN4B, CCDC25, FLNA, TMEM109, GSTM2, RSU1, ANXA6, ELAVL3, RPSA, UGGT1, EIF3E, RDH14, IVD, VPS33A, HNRNPC, HCN2, MESD, PALM, CACNA1A, ATCAY, STK38L, ATP6V0C, PTPRS, TNS1, DNAJB1, HRAS, SMPD3, AARSD1, TUBA3C, TSPAN15, PARP1, CAMSAP2, ERO1A, BRSK1, NRCAM, UBA5, AQP4, COPB2, CPM, CPLX2, HNRNPR, EIF2AK2, LIN7A, NIF3L1, FHL1, SIRPA, ADD2, TBC1D24, SNAP91, ALDH2, SPATA20, STK32C, SNX12, SNRNP70, CELF2, LIPE, PDE1B, GPAA1, GIT1, CAMKK1, TAOK1, RPL18A, PABPC4, IFIT3, EMC7, HSD17B12, H4C1, LANCL2, CLVS1, AP2A1, COX4I1, CRPPA, MYH9, TUBB6, RPS12, ERP44, ARSA, ELANE, ARL3, AAK1, FSD1L, NCSTN, FBXL16, CTSD, AP2S1, IARS1, MARCKS, DHCR7, GNAL, CCT5, UBE2O, TAGLN3, PSMA4, ATP5MF, AMER2, CCDC92, SHMT2, SLC3A2, GNB1, ALB, HADH, CHID1, HMOX2, STT3B, SNX1, PEPD, PSMA1, GABARAPL1, LGALS8, HNRNPM, NEDD8, CUL5, EPB41L2, RELCH, EPHX2, FKBP2, COL4A1, DPM1, PRKRA, EIF2S3, RCN2, HSPB1, SPTB, NARS1, RHEB, RRAGC, CTNND2, NDUFA7, ATP6V0A1, SPTBN4, PIP5K1C, CPE, ABRACL, EXOC3, TMEM43, MRPS22, CAMK2G, RNF123, ADAM23, ATL1, PAM, SEC24C, MAP2K2, ACLY, AHNAK, ERMP1, STX1A, SKIC2, UBE2D2, TUBB, DDAH1, DBN1, RPL15, TRIM28, HTT, TBCA, VWF, ME1, NACA, FAM171A1, GSTM3, ANXA3, DBNL, ATP1B1, VCPIP1, EDIL3, RTN3, VAMP2, ACOX1, STAM, MACF1, APOOL, AMPD2, ZC3H13, SCN8A, VAPA, LPCAT4, ITPR1, FGF1, GBE1, DDB1, TINAGL1, CORO1B, RNPEP, PFKL, CLIC4, VIM, RPS24, PAK1, STXBP5L, SLC25A4, ALDH1A1, MRPL37, KRT14, PHACTR1, SHISA4, ADAM22, BCAT1, UBE2N, RAB22A, RRM2B, RPL13, LGALSL, A2M, PSMD2, PRKCB, PGM2, OCRL, NAXD, KRT9, PTRHD1, USP14, SYNJ2BP, PHB2, TSC2, RAB4B, CD47, MAP1A, PDHX, PTK2, SOD1, PTPRD, ENTPD3, HDHD3, OAT, CRYZL1, TNC, GLA, CLCN3, EXOC1, SSR1, PLPP3, PDE10A, LRRC47, ATP5ME, CDK5, GDAP1, GUK1, RPS4X, TPP1, DPM3, NPEPPS, ACO1, AKR1C3, CHORDC1, NIT1, NUDT5, PARK7, CARS1, ACAA1, HNRNPUL1, UFL1, PPME1, PFKP, SLC2A3, TSN, ATG7, DYNC1H1, NIPSNAP2, CEP170B, SH3BGRL3, DPYSL5, EEA1, VIPR1, AMPH, UGP2, PPIA, COA3, TMT1A, NCAM2, CNTFR, WIPF3, NDRG3, KIFAP3, SRPRB, ATP1A1, FXYD1, SULT4A1, SELENBP1, NCAN, PHYHIPL, SGSM1, SLC9A7, H3-3A, PSMC6, HNRNPA2B1, SMIM20, PACS1, SCIN, ATP6V1G1, UTRN, TUBA1B, BLVRB, RUVBL2, ENTPD1, RPN1, MPDU1, TM7SF2, NID2, RAB39B, IPO5, SERPINA3, GNAQ, ANK3, RPS29, SLC25A25, PTDSS2, DARS2, VPS45, SPART, SSB, RPL37A, GRK2, RPL34, COPZ1, HEBP2, SRCIN1, MAOB, ECI2, DDX3X, PDHA1, ACOT13, HLA-B, HARS1, LRPAP1, ARHGAP44, CCNY, TOP2B, MPP2, EIF4B, PCYOX1, NAPG, PFN1, PTPN5, ALDH6A1, MDH2, SYN2, PDCD5, CADM2, ATP5F1C, WARS1, RPLP1, CDK5RAP3, XRCC6, NDUFB7, NDUFB3, SYNCRIP, RABL3, HINT1, PEX5L, KIF21A, PIP4P2, ACAN, SCN3B, GLIPR2, KPNB1, MAPT, SDHB, EZR, TSLIG3A, MAOA, LAMTOR3, NCLN, HACD3, CDC50A, GYG1, PRR36, WASF1, PSMD14, RPS16, AMT, NDUFA6, SNTB2, PDXP, HGS, IARS2, PDE12, ARPC5, COASY, MGST3, SF3B3, NDUFA5, DDX39B, FIBP, CPT1A, TKFC, UQCRFS1, C1QBP, RPS27, PRMT1, NDUFV2, BIN1, NDUFS3, TARDBP, NME2, HSDL2, PPP2R5B, RAB1B, ENO3, BLOC1S1, P4HB, ATIC, ATP2B3, ABHD11, AGRN, EXOG, ELOB, PHF24, COXFA4, IMPDH2, DNAJB11, ANKRD27, PCCB, OGDHL, CYB5R1, RAP1GAP, BLVRA, GPM6B, UQCRB, SV2C, TUBB2B, VPS51, ABI2, RPL21, RGS14, LSM2, STRN3, DIAPH2, CHCHD3, SPRYD4, RAB3C, STMN3, GSS, SNCA, PTPRF, TOMM22, TRIM25, STARD3NL, PIK3R4, FBXO2, PRKAR2B, APPL1, EXOC6B, GAS7, PPP6C, CRMP1, NEFM, WDR13, MADD, ARRB1, CAMK2B, ANXA5, ECSIT, HID1, RAB2B, SLC32A1, ADGRF3, PTCD3, TK2, FAU, MTPN, PTPMT1, MYL6B, C3, GOT2, NDUFS5, PGP, NPTN, ATP1B3, SYNJ1, MVD, RAPGEF4, AFDN, EIF6, STARD10, MAP4K4, CNR1, FECH, SFXN5, AHSA1, USP9X, TOMM70, WDR1, SDHD, IRAG1, EIF5, NEFL, PRAF2, COX20, CCDC127, TCP11L1, ALCAM, GRM7, GPC5, CRTC1, NTMT1, PFDN1, HPRT1, OSBPL2, MT-ATP6, FAM171B, ENO2, SYNGR2, EHD2, RPS19, MRPL45, SSR4, EMC1, ATP6V1G2, TMX4, ARPC2, MAP1B, AZGP1, MBOAT7, HDLBP, IDH3G, PCCA, MBLAC2, NAA15, GCSH, MRPL24, NDUFAF2, NDUFB4, ACTN2, FARP1, NUMA1, CRTAC1, PYGM, PSMD3, PI4KA, TMEM11, TMX2, LYPLA1, SYPL1, GDI2, VPS4B, RPL23, XPO7, PRDX5, GGCT, HSPA4L, REEP2, ASAP1, AP2M1, MAP6, ADH5, SH2D5, FAM131B, KLK6, GAD2, PTGR2, RPL38, ACAT2, HUWE1, CCS, CDH2, GRHPR, WDR37, MEIOC, STRN, UBE2M, ATXN10, HAPLN1, CNTNAP1, RRAS, BAX, ERMN, SRR, CDIPT, ATP2B2, SCRN1, HSP90AB1, SRC, RAB27B, VCP, ARHGDIA, NAXE, AGAP1, MCTS1, AGPAT3, LTA4H, ACADM, CORO1A, ITSN1, YKT6, L1CAM, DNAJA3, NTRK2, ARPIN, NAPA, MAL2, MOB4, UCHL3, PPP1CA, PNPLA8, EPS15L1, LSM3, AP1S1, ADSS2, TLN1, ARF5, PIN1, DSP, TIGAR, ANKFY1, HSDL1, ARPP21, PLCD3, GNAO1, EIF4A2, STX7, RCN1, KCTD12, PDPK1, ACTR1B, NPDC1, GPD1L, STMN2, ALDH7A1, KRT222, TMEM163, PITPNM1, NAP1L1, HNRNPA1, PSMC1, FSD1, VPS50, PURA, KYAT3, STOM, CADM1, NDRG1, PGM2L1, CAND1, NDUFB9, AFG3L2, DNPH1, LAMA2, MAT2A, CRYL1, UPF2, PRPSAP1, EPHB2, ALDH9A1, DLG4, TMPO, GCDH, KRT2, DNAJC19, RNF40, AHCYL1, GATD3, SSBP1, NDUFS6, TAX1BP3, RHOC, ISOC1, SIK3, PSMC2, SDSL, BTBD17, PHYHD1, ALDOA, LONP1, PREP, SPTAN1, GSPT1, COL6A1, LRRC8A, SERPINE2, HMGB1, KIF5B, RPS6KA2, USP46, RAP1GDS1, INPP4A, CPNE3, HYOU1, STUM, CDC37, LRSAM1, FAM162A, COCH, ACOT1, PSMC3, GNB2, RHOA, B4GAT1, TSLIG3B, CAPG, PPP1R14A, BCAS3, MT-CO3, RHOT1, RELL2, NTM, EFTUD2, MRPL1, GLO1, S100A1, RAB5A, PLXNB1, TNPO3, STRAP, COL18A1, MLEC, CYLD, GART, UBQLN2, AKR1B1, ELMO1, MYG1, EMC2, SLC8A2, NRXN3, COX7A2, SRGAP2, TPPP, DDAH2, HNRNPK, CAPNS1, RHOG, SLC41A3, TIMM13, MAP3K5, PCYT2, AGAP3, NDUFB5, WASL, SNX27, SEC62, PKD1, ACE, RPL35A, NT5E, ADCY5, LPP, RPL31, NIT2, PSMD1, UBQLN1, TAGLN, DAD1, PEX11B, RNH1, AIFM1, RAB14, CA1, PLXDC2, TAMM41, ASRGL1, PHGDH, SKP1, IQSEC1, PPM1B, LSAMP, HEBP1, ELAVL2, SERPINB9, TTYH1, CYFIP1, TKT, PSMB2, DDX19A, FRY, RPL18, BCR, CCNE1, MIF, TPD52L1, LGI3, DOCK3, COQ9, FLOT2, ANXA2, SLMAP, KNTC1, KRT4, OLA1, ENDOD1, SLC1A3, NAGA, SPON1, PRRT2, TPM1, TPM4, SNTB1, SUCLG2, ACTC1, DNM1L, CBR3, ECH1, UBA6, PGD, HNRNPH3, TOM1, NDUFAB1, CTNNB1, SLIRP, DCLK1, CRAT, PFN2, ATP6V1H, CHMP4A, TSC22D1, LAMTOR5, H1-10, C4A, GATM, COTL1, NDRG4, PLXNA4, TUBA1C, TUBG2, PHKA1, XPO1, LGI4, SYNGR3, BCKDHB, ACOT7, TIMM8A, ATPAF1, GFAP, RANGAP1, GALK1, CNDP2, WASHC3, COX17, DIP2C, SRM, LIN7B, SLC12A2, APOB, KRT31, PTBP2, SLC25A3, PSMA3, LGALS3, ABRAXAS2, SH3KBP1, TALDO1, WDR47, ATP6V1B2, CYB5B, SPIRE1, SLC1A2, MTX1, LITAF, KGD4, ARMC1, BCAN, SARS2, PRPSAP2, SRI, ARL6IP5, TNR, VPS4A, OFD1, AASDHPPT, PCYT1A, ADO, MRPL19, FARSA, DPYSL2, COX6C, AKR7A2, PPIB, DYRK4, CTSL, WDR44, MFF, PAFAH1B3, FIS1, CST3, DYNC1LI1, ADCY9, CARS2, HNRNPUL2, CHMP2A, ATP6V1C1, GDI1, SBF1, APOO, SPR, OGT, NNT, MMS19, CAMK2D, PCSK2, RAD23B, SEC13, ERP29, GOLGA7, NHERF1, DDHD2, LRRC4B, PRKCA, SPCS3, BRCC3, ITM2C, RMND1, PPP3R1, NECTIN2, MINDY1, RUNDC3A, CAMK2A, MOGS, PSAT1, DYNC1I1, HSPA8, AK5, ROCK2, VPS26A, RUFY3, SLC4A4, MRPS34, TJP1, TH, KIAA0319L, SLC25A24, GDE1, JUP, RPL29, FLOT1, ITGAV, PRRT3, COMT
Column: pone.0296730.s001.xlsx-Ventral_Dorsal_Comparison-Genes

Genes (9): BCAS1, ENPP6, MAP4, KRT4, MBP, HAPLN2, CALM1, PRKCB, PMP2
Column: pone.0296730.s001.xlsx-Regulated_Proteins-Genes

Genes (5): UCHL1, TH, PARK7, SNCA, DDC
Column: pone.0296730.s001.xlsx-PD_Proteine-Genes

Paper: PMC11290673
